Gene lists read by software from the paper's tables and supplementary files (Rummagene). Names were converted to human gene symbols, whatever the organism studied; row order is not kept.

Genes (113): ACTB, ACTG1, ARG1, ARPC5, ARPC5L, ATAD3C, ATXN2, ATXN2L, BCAS2, C2CD2L, CAPZA1, CDC5L, CHTOP, CNBP, CRNKL1, CTTN, DBN1, DCD, DDX17, DDX21, DDX3X, DDX5, DOP1B, DPM1, EFHD2, ELAVL1, EMD, ENO1, EXOSC2, FAM168A, GNB4, GPHN, GREB1L, HECTD4, HNRNPA0, HNRNPA1, HNRNPA2B1, HNRNPA3, HNRNPC, HNRNPDL, HNRNPF, HNRNPH3, HNRNPK, HNRNPU, HNRNPUL1, HOXA5, HSPA9, IRF3, IRGQ, JMY, KHDRBS1, KNL1, KRT6B, LIMD1, LSM12, MATR3, MPLKIP, MYH10, MYH9, MYL12A, MYL6, NDST2, NHS, NONO, OCEL1, PABPC3, PCBP1, PHF5A, PHF6, PRCC, PRPF19, PRR19, PTBP1, RBM14, RBMX, RCC2, RPL12, RPL13, RPL17, RPL19, RPL23A, RPL31, RPL4, RPL7, RPL8, RPS11, RPS14, RPS25, RPS3A, RTCB, SARS2, SEC16A, SF1, SFPQ, SLAIN1, SLC25A11, SLC25A4, SLC25A5, SLC25A6, SRPRB, SYNCRIP, TAF15, TAGLN2, TGM6, THRAP3, TMX1, TNKS2, TPM3, TUBA1C, VIM, YWHAG, YWHAH, ZCCHC8
Column: Data_Sheet_2.DOCX-0-Gene
Caption: YWHAG was identified by immunoprecipitation united with mass spectrometry (IP–MS) (Supplementary Figure 1 and **Supplementary Table 1**)  Click here for additional data file

Paper: PMC9343881
